Paper: PMC6204801
Source: Rummagene, which extracts columns of genes from supplementary tables. Genes are given as human symbols even where the study used another organism, and not in the table's order.

Column: kmab-10-07-1496772.nxml--Immune_checkpoint_modulators
Caption: process, we first evaluated the kinetics and level of expression of 10 different IC (**Table 1**)  Expression profile (% of the positive cells) of each target on human lymphocytes. Percentage of expression was calculated as an average of the fraction of human lymphocytes expressing each target from 8 different donors untreated or activated at different time intervals. Standard Deviations ≤ 10%LAG-3PD-L1PD-1TIM3BTLATIGITOX404-1BBCD27ICOS
Genes (7): HAVCR2, TNFRSF4, BTLA, TIGIT, CD274, CD27, ICOS
